Paper: PMC13769062 (part 2 of 2)
Gene lists read by software from the paper's tables and supplementary files (Rummagene). Names were converted to human gene symbols, whatever the organism studied; row order is not kept.

Column: mmc6.xlsx-hepome_peptides_maxquant_full-Unnamed_29
Genes (2057): SNX4 DAPK3 ECHS1 RPS11 CRTAC1 PTGR1 PA2G4 GASK1B RAB5C FAM178B SLIT2 RPL9 DSC1 SUMF2 SPAG9 CTTN CNN2 HCFC1 ATP5F1A CTSC CELF2 SORT1 ASAP2 HSPB6 CACNA2D1 PDCD10 LIMS1 SERPING1 MCAM EPS8 SNRPB2 CRYZ ARHGDIA NQO1 OLFML1 PMVK CPNE3 GFRA1 DEFB1 ERP29 QPCT KHSRP DAB2 SLC4A1 ACTR10 DIAPH1 C5 ATP6V1B2 MAP4 SRI AP2S1 CYFIP1 UFC1 SH3GLB1 COL1A1 TCP1 UCHL3 RPL13A EOGT BSG ACTA2 NUTF2 GBE1 SPTAN1 CBX3 MAP2K1 PALLD RPS28 HNRNPK PPP2R1A PSMD9 CAPN1 PSMA1 MINPP1 HEBP1 EIF5 PCSK5 PSMD12 VAPA COMT DAZAP1 COPE NUDT21 MMP23B UBA6 HSPB8 NUB1 MROH2A ELN HSD17B4 KHDRBS1 TINAGL1 CZIB HNRNPM FHL2 RTN1 MDH2 TALDO1 HNRNPU FABP5 DLGAP4 PPIB RPS3A ADRM1 BTF3 ANOS1 C4A NAE1 HPR ATP5F1B FBN1 ERC1 RPS17 HADHA GDI2 ANG KNG1 SMAP1 SLC25A1 ITGBL1 HSPA9 IDH1 PTPA LGALS3 CLIC1 CFHR2 CRIM1 MYH11 IGFBP7 AKR1C2 PAIP1 GAA FHL1 PGK1 ABI3BP SMTN FSCN1 HSPB1 EP300 PDE3A KLC1 RTN3 ATP2B4 OXR1 CCS UACA FGA PNP CAP1 GSTP1 FLNB STK38L VBP1 TKFC RPS2 HSP90B1 GJA1 DPP7 PDCD6 CCT7 PDE5A DTX3L SORBS3 S100A7 RAB5B DPYSL2 PRSS23 PLXDC2 KPNB1 ATXN7L2 VASN MMP2 COL8A2 GET3 DYNC1LI2 NACA GART LRRC47 CYB5B F12 ALDH1B1 PPP5C YARS1 HAGH GOT2 TRIM28 ANXA5 TPM1 USP14 CD5L ARHGAP18 ENO1 MYH14 IVD HNRNPA2B1 RECQL SAMM50 PDLIM4 TXNRD1 LPP CAB39L PACS1 NAXE LDHB SFN HYOU1 SRSF7 FGF2 OLA1 VCAN SLC2A13 C1QTNF7 DNAJC13 RPL11 PDLIM2 GLS USO1 PFN2 ASL PLP2 SERPINA3 EPS15L1 GPI SNRPD1 SH3KBP1 C3 SOD1 LOXL1 SORBS1 OR6N2 CCL2 EIF3A OARD1 VPS29 HOOK3 S100A4 GFUS NDUFS5 ERI3 CPXM2 DDT CHMP3 CFB GAS6 PEBP4 C7 SARNP ISOC1 SYCP1 DMTN FUBP3 LCP1 CALD1 ADD1 PAWR TMED9 CMPK1 PCYOX1 CIRBP RPS9 CSPG4 BAP1 MAOA BCAP31 HTRA1 PTGDS TES AKR7A2 SCAF4 REEP5 ITGB5 DKK2 PACSIN3 SPARCL1 CPB2 GPX1 SCP2 FKBP4 IDH3A YWHAB CTNNA2 HNMT ARPC5 CAPRIN1 RPL30 TAGLN HSPE1 IGF2 RALY IGFBP5 GBP1 PSMC2 RPL21 B3GLCT PPP1CB SLMAP ATP5F1D PPIC NAGK CHMP1A AIDA DCD PEBP1 STOM IFIT2 CNTN1 PCBD1 OAF IPO7 MCTS1 LMNB1 STAT1 SEMA3B ACTN4 RNASE2 HNRNPA3 TUFM ERP44 PRDX2 CPE CTHRC1 MYOF HLA-DPA1 SDHB C8G AAMDC C1QC TRIM14 TTR CLU AMBP EIF4A1 PEPD MCF2L2 TNS2 PSMA6 PPP1R14A SBDS ANXA3 LDHA MAP1A PGLS RTCA RAB11FIP5 GAPDH CES1 OGN HABP2 PPT1 TMED10 MANF LMO7 ABHD10 SLC25A11 CYC1 ATP5PO CASK SEMG2 PKM CA1 S100A9 GNG12 RPL37A ANTXR1 RPSA EEF2 SRSF2 NUCLEOLIN EFEMP2 H1-10 GMPR2 C1S PRKAR1A CYCS MRC2 PTGES3 EIF6 LMNA RPS26 NIT1 PTBP1 NES PLCB3 PGM5 PRDX5 PPM1K TPR ARPC2 CD99 IGFALS LAMB1 DYNC1I2 CYB5R3 CD44 SNU13 LMNB2 CNN3 PSMD4 AMOTL1 LTF KRAS HAAO RBP4 EMILIN1 GNPDA1 F9 SAE1 VPS35 GNS UFL1 NXF2 FAH SELENOW MVB12A SRP14 PCBD2 TACO1 SEPTIN9 NANS HNRNPC RPS12 DBNL MASP2 ISLR SRRT FN1 GDF15 CXCL12 HBD VAMP3 RPLP0 VWF RTCB CMBL EMC2 DDAH1 SNX18 GPX3 FHL5 ANXA7 MX1 GLUD1 SF3B6 DSC3 C6 RPL10A EIF3E ETFA EEF1D PGM2 STAT3 CTSZ FCN2 EPDR1 PHGDH UTRN CSE1L MAPRE2 HLA-DRA APCS RPL7A NIBAN2 GSTO1 ELOB RPA1 ACTR1A SAP18 MASP1 PRKACA ARL6IP5 ETF1 RPS20 CCDC6 RAP1A CAVIN2 TXN TUBB RCL1 FKBP7 EIF5B OXCT1 HLA-A PDAP1 PAICS IMPACT AFF1 ECM1 CCDC80 THRAP3 ADD3 GNPNAT1 JUP XRCC5 SNCG PFN1 PURA QSOX1 JCHAIN RRAD STAT6 ITGA8 CNOT12 DLG3 ST13 AIP ARPC1B SSB QDPR SPEN YAP1 ITGB3 HSP90AA1 NR3C2 SFRP2 PPIA HAPLN3 ATP5MF AGT DCN BANF1 TNFAIP8 ACTG2 RPL27A HSPA2 GMFB DECR1 STAM RPL3 SERPINB1 IFI16 H4C1 IPO5 LAMP1 TMX4 TXNL1 HBG2 PRDX1 NAPRT BCAM PTN ARHGEF7 RPL18 SGCD LRRFIP1 SNX2 MACROD1 ALDOC EIF5A SCRN2 MGP MATN2 PLCD1 SLC2A1 ITM2B VPS26A DKK3 FARSB PDGFRL DSP MGAT1 EDF1 YWHAG SAR1A AHCY FAM114A1 SPTBN1 TNC HSD17B12 GNAS GRHPR PIP4K2C EIF1AX RPS8 SEC22B TUBB2A CNBP SUSD5 C2 DTD1 NQO2 SMOC2 NDUFS6 AKR1C3 ABR CAPN2 TFG MAPK3 ANXA4 FABP4 HINT1 DELE1 EIF4E NUMA1 EIF4G2 PXDN PSMC6 HNRNPH2 GRB2 CARHSP1 HDLBP GSN TMPO CD109 ITGA1 DNAJC9 XPNPEP1 G3BP1 NPEPL1 SNTA1 SERPINA5 LECT2 GFPT1 WASL STRAP PEA15 F2 SSBP1 PRELP ARHGAP1 UGGT1 NCKAP1 NME3 TPM4 ARPIN NPEPPS NRP1 DPT PTBP2 ANXA6 RAB1B PABPC4 FLOT1 SNTB1 ARPC4 ORM1 NIBAN1 RPL10 MTUS2 ROCK2 FNDC1 NFIX AKR1A1 PTPRS ALDH7A1 HBG1 TRIP6 ILF2 CLIP1 STXBP5 ACAA2 HNRNPUL2 HP CHCHD3 PIP SYNE1 PDLIM7 H3-3A BZW1 PITPNA VIM CAV1 MYEF2 GSS SPARC UBA1 TIMP1 HSPH1 AGK APP ACADVL WASF2 SF3A1 NFKB1 COG5 NT5E MDH1 ZNF57 EFHD1 LRPAP1 CCL16 LMOD1 ESYT1 GMDS WBP2 SERPINF1 RPS24 SMARCC2 IAH1 EIF4G1 KARS1 COX4I1 CHMP6 CCDC158 ELANE GSTT1 EEF1G OTUB1 ZFAND1 GPS1 NNMT CASP14 KIF5B CD46 CARTPT CFL2 SH3GL1 SELENBP1 FKBP10 SRPX2 GNB2 CPQ MPRIP PRIM1 STX5 FTH1 DMD MYO1C CP COL8A1 COPS7A APOH EIF2S3 APOA1 PPP3CA SMS EDIL3 CD59 AFDN HMCN1 FUS CSDE1 APLP2 EIF2B1 VTN LAMP2 TPP1 FAM117B RPL6 RPS6 PDLIM1 KANK1 ISG15 VAPB SAMHD1 SYNM ADGRE5 GPC4 ERH MARK2 CCT4 COL5A1 SARS1 RSU1 EIF4H ELOC C8A ABRACL CDV3 HBA1 EIF1B SPR SLPI SH3PXD2B ATP6V1E1 CFL1 GALM OSBP GUK1 CD55 LOX SULF1 SQOR HDAC1 CLEC11A CFHR1 PRUNE2 PFKP ITGB1 HADH DNAJC8 CA5B ABHD14B PFKL APOD CLIC4 SWAP70 DIAPH2 C4BPA EIF3J STK39 TJP1 COMP SNX12 ALDOA MTDH MAOB ATP6V1A NME1 HSPA4 YBX1 CTSD MBNL1 CAPZB EPN3 NUDT5 GPC6 CRIP1 CDH1 PALM2AKAP2 PRNP DNPEP PCMT1 ACTN1 CANX CCL18 RPL14 NOTCH3 XPO1 SBSPON HRG FBLN2 AP2A1 PRKAR2A NCAM1 CD151 EEF1E1 ENDOD1 TPPP3 RPN1 NUMBL NARS1 RAD23A MPI PSMA4 SPTB SRSF3 BLVRA C4B TP53I3 EHBP1L1 NDRG2 ATP5PB CFHR3 EPB42 EIF3M ITIH2 PKP1 PLPBP SOST PRPH ROBO1 GYG1 LAMA4 PTGIS FGF1 ANGPTL2 SLC25A4 GC RPS14 ACTBL2 GSTM1 SEPTIN8 PCBP1 MAGED2 COL15A1 HGF CPN2 NT5C APPL1 SRM MYO3A S100A16 TOLLIP RPL5 CTPS1 PIP4K2A ERO1A SERPINA1 OSTF1 CRIP2 RPL7 ADSS1 ATP5MG ADAMTSL3 YWHAZ RPS10 SCUBE3 SLC4A8 OLFML3 TAF15 FLOT2 UGDH M6PR RUVBL1 RBM12 NID1 STX7 PRKACB B2M DSG1 AKR1B1 TPM3 EML2 AIMP2 RUFY3 GORASP2 RPS15A RPS25 WDR70 COLGALT1 SVEP1 DCXR RPL31 TXNDC5 HK1 ASPN ALDH1A1 APOB AKR1D1 CRLF1 TNPO1 PSMD2 PML RUFY1 TWF2 SNX3 RPS21 PXN LRRC17 THYN1 RNASE4 H3-7 HNRNPL DDX39B CALU TNFRSF11B AKT1 STXBP3 LTA4H DCTN1 A2M PLTP TANC2 UBE2N SUGT1 GEM PPA2 PARK7 FLNC SCUBE1 SNX9 DST RPS7 OSBPL9 OMD BST1 EPB41 TBL1XR1 RGL2 GNB4 PARVA MESD RPL24 PACSIN2 SNRPA1 TRIM23 CSRP1 CFH SEPTIN11 MAPK1 RRAGA ITIH5 ZNF268 HSPG2 SSR1 MSN PLOD1 TMED7 CISD1 PRDX6 COL16A1 PRPSAP1 SERPINB6 GSPT1 ALCAM TYMP PSMC1 RTN4 ACAT2 RPL22 EEF1B2 FHL3 EHD3 DDAH2 ZNF831 TAX1BP3 PYGM SERPINA10 RPS18 DNAJB11 S100A13 AHNAK2 LANCL1 TXNDC17 SET DCLK1 NDUFA8 CTBP1 COASY CHMP5 PSPC1 VWA1 FKBP2 MAP1LC3A EEF1A2 UPF3B PSMD8 A1BG SEPTIN3 MVP ACAT1 LEFTY2 SH3BGRL3 PPBP MPST MSRB3 AP2M1 LIMCH1 SYNCRIP MYADM CKAP5 BTF3L4 PSMB1 CCN2 DYNLT3 BKGD PBDC1 AGL CAPZA2 HUWE1 PSMC4 NHERF2 TIMP2 APMAP TRA2B COL18A1 PRPF19 VARS1 DPYSL3 ITIH4 NHLRC2 DCTN2 DENR CHST14 CRYL1 NRBP1 EML1 NPTN ACAN PGAM1 CFI ELAVL1 PPM1A CTNNA1 WDR1 CAPNS1 STAM2 EIF3H MTPN AQP1 SNRPE RPL29 APEX1 SERPINC1 EIF4A2 LARS1 PGRMC1 RAB21 FIS1 CRKL AP1G1 PPP1R12B TMT1A SNTB2 RAP2C SPECC1 NUCB1 DAG1 RPRD1B AP2A2 CORO1B PLEK MAP2K4 BPGM UNC45A DNM1L PRDX3 KAT6B VDAC3 KTN1 OTOGL NEGR1 CLEC10A CDC42 ARHGEF17 PLEC ANKHD1 SEC31A MAP1B EPRS1 LY96 GSTM3 RBM3 UBE2Z TGM2 ADPRS XPO7 KGD4 TUBA4A ACLY RAB14 LIN7C EIF3B TRIOBP C9 GPNMB RAB23 COL6A1 AP3B1 CHMP2A FGL2 ZBTB14 ADIPOQ EGLN1 PSMA7 SPAG17 VDAC2 NAA50 FLNA FAM81A SVIL PLXNB2 ESD FMOD RPL32 LGALS3BP EPN2 TMEM109 ARIH1 ARMC1 HNRNPA0 CUL3 OXSR1 FKBP5 ASPH PROS1 TKT AZGP1 ALDH2 ZNF185 RAP1GDS1 G3BP2 ZG16 THSD4 FLII HAPLN1 CBR3 HNRNPD RBP1 F13A1 ANXA2 NME2 CFD SOD2 SUCLA2 KANK2 SNRPD2 ATP5F1C ADAMTSL4 S100A6 ERLIN2 ANP32B PPIL1 PRKACG DRC2 TCEAL6 EFEMP1 MYLK EGFR AP1B1 ATIC CA2 FBLN1 CXCL10 GABARAPL2 HSPB7 EHD4 PGLYRP2 CCN5 RAB1A PPFIBP1 IGFBP6 CDKN2AIP COPS4 CD81 CTSG EPS15 CACYBP SGCB EWSR1 PDCD2L THAP2 LHPP SERPINE1 SLK SRPX FYCO1 SEC13 RAI14 HSPA8 PDXK ADH1C DARS1 HPRT1 ECI1 RPL38 NGRN PTBP3 TCERG1 ITGAV EEA1 SCRN1 GARS1 SF3B4 PSMD6 SNCA KPRP DNM2 PTPRD IGLL5 PHF5A RRAS DHRS1 DNAJC3 RPS27A YWHAH API5 GPD1L IMPA1 CD2AP DNAJA2 HADHB NPC2 PLG CCN3 NLRP4 UBE2I ALDH3A2 RBM39 FTL TSNAX CTSL CHRDL1 APRT EPB41L1 PRDX4 LAMA5 ARHGDIB PPP2R2A CNPY3 MGST3 ZNF618 PDLIM3 VPS4B HIP1 IST1 ATP1A1 RNF40 ANKRD31 BAX PITPNB ANP32E EIF2S1 AK3 HSPD1 TNS3 PHB1 NAPA QARS1 PAM PARP1 RNH1 CTSB PSIP1 DNAH10 LGALS7 CCT8 IGFBPL1 PRKRA ITIH3 HNRNPH1 CNRIP1 DLST SRP9 LRG1 GLO1 RFTN1 CDC50A RPN2 HDGF CAPZA1 APOA4 CPNE1 SUCLG2 GLIPR2 CMA1 KCTD12 RPL18A CST3 CHMP4B DES C1QB INF2 ABCA13 ZC3H15 GANAB CAV2 EPB41L2 AARS1 UBA3 VAT1L DDX6 ARL3 C1QTNF5 MPP1 PSMA3 MRRF PODN AEBP1 FILIP1L SYNPO RPS5 NSFL1C ALDH9A1 CARS1 HTRA2 VAT1 SUB1 ROCK1 RPS13 LMCD1 LAMC1 UGP2 LIMS2 C1R SLC26A4 GTF2I ALDH6A1 CAMK2D YTHDF2 BCAP29 CNP SND1 CNPY2 PIN4 AKR1C1 CS ARG1 EFTUD2 CENPV COL4A1 ACO2 NIT2 COPA ATP5MK RRBP1 PDHA1 ADA2 RACK1 SYNGR2 EIF1 RAB6A TRIP10 PFKM AKAP19 PSMC5 LEMD2 CTSF NPNT TARDBP LBP ACTR2 SSRP1 COL12A1 PSMB3 GMPPB ARHGAP45 DYNC1LI1 RNASE3 SFRP4 SNRPD3 MYH9 MAPRE1 CCDC124 SPON1 PPP1R12A COBL WDFY3 FKBP1A GULP1 FGG NCBP3 MIF MYL9 DYNC2H1 FUBP1 EIF3F SRP54 LTBP2 LUM STXBP1 WDR77 SDHA HINT2 CSTB RAD23B RPS16 C11orf68 LAMA2 CAB39 NUDT4 RBMXL1 DTX3 ITLN1 APOC1 LAMB2 UBE2V1 SAA4 RHOA UBE2M LTBP4 CPPED1 YWHAE APOE CENPE RAB11B TGFBI LYZ ARPC3 PDLIM5 SYPL1 HLA-C TRIM47 PDCD4 FBLIM1 PTPN11 THBS2 SRSF1 DLG1 ADAMTSL1 METAP2 RPL12 ME1 C1QA PYGB POGLUT3 FH SF3B1 COL6A3 TSN SCPEP1 PDIA4 LTBP1 SRSF5 PSMB5 TMEM43 APEH YWHAQ CCT5 BROX SORD CLTC UBE2L3 IMMT RPL13 CD200 NUDC TGM3 LAMTOR3 SORBS2 MMRN2 TGFB1I1 IGFBP3 PTGES2 PPP1R9B HMGB2 ACTR1B MFAP2 PRKAA1 UQCRC2 ERLEC1 AHCYL2 C4BPB TUBAL3 PPP1R12C ALAD COL21A1 SF3A3 AOC3 CKAP4 ECH1 ACOT9 FABP3 DBN1 CLEC3B NIPBL COPG1 LRRC59 CDC37 GLRX3 SERBP1 NONO CAVIN3 RAC1 UBA2 AIMP1 PRG4 ABCE1 PPID PHYHD1 DSTN PIN1 SPC24 PDHB SPP2 MYL6 SDCBP RAP1B ADSL AP2B1 IDH2 TLN2 ZFAND6 PSMB8 RPL36 ASAH1 FERMT2 RAB7A RILPL1 PCDHGA10 TIMP3 ADH1B PPP3R1 TOR1AIP1 IL34 PCOLCE2 LDB3 RPS27L RARRES2 PSMG1 RNASE6 EHD1 MATR3 HEXA COL14A1 PSMA2 HNRNPAB TUBB8 HP1BP3 OPTN UBXN1 MARS1 UFM1 SUSD2 AHCTF1 SLC25A6 RPS19 G6PD CD63 CAMK2G PSMB4 CCT2 STAU1 CYB5R1 TPPP SFRP1 PRKAG1 UPF1 MYH10 FN3KRP OGDH ANXA11 RPS29 NAA10 COTL1 FRZB AHSG SNRPA BGN PGM1 NUDT3 PIK3R1 PSMC3 NAPG PEF1 ASS1 PON1 P4HB S100A8 GABARAP SH3BGRL CAND1 ITIH1 ANXA1 CLASP1 EIF4A3 ENOPH1 HSP90AB1 IQGAP1 DLD PPME1 VCP MYO1D NCALD NCK1 AK2 UQCRC1 KRT18 RANBP1 PRRC2C CUTA MAP1S PAPPA CRYAB NAP1L1 RHOC PSMD1 COPB1 NECAP2 HNRNPR PSMD5 PLA2G2A ARCN1 PIR CAT CHMP2B SSH3 ACTB SRP72 GNA11 CPA3 APOC3 RELA ATP1B1 SEPTIN2 RPL8 TGFB1 TUBA1C MACROH2A1 CDH13 ADIRF DDX17 CA3 TMOD3 SERPINH1 COL4A2 RCN1 CDSN ORM2 MFAP4 WARS1 TRIM25 EIF2AK2 GIT2 SNED1 VDAC1 DNAJB4 OCIAD1 HNRNPH3 GPX4 HNRNPUL1 ALDH1L1 TUBB6 MAMDC2 PLIN3 MRPL19 ITGA11 HNRNPDL SF1 LRP1 CISD2 BAG2 PLAT CAPG GPR4 DHX9 UCHL1 GSR CD9 SERPINE2 LFNG DYNC1H1 SFXN3 MST1 GNAI3 TUBB4B DNAJC17 ENAH SETD7 SNX5 TARS1 DDB1 IL5RA PDCD6IP THBD ACO1 TSKS CNN1 SFPQ HGS HEBP2 TAGLN3 ACTN2 GRN GPC1 ISYNA1 ARF6 RAN MTHFD1 BLVRB COPS2 RABGAP1 CSRP2 GMPPA PGRMC2 RPL15 AHSA1 MTAP CCDC47 RARS1 UBE2K SNX6 SCFD1 NSF HSPA5 TBCB PSMB2 TNXB KATNAL2 RPS4X TPT1 NUCKS1 FGFR2 LMAN2 ACYP1 KIAA1671 GLG1 TRRAP PCBP2 RPL34 VASP SPTA1 PGD CILP GYS1 RPL4 RRAS2 CLIP2 HIBADH ACTG1 PICALM TSG101 ZYX COPS5 NT5DC1 ACTA1 MYDGF AHNAK PABPC1 FKBP3 PTK2 ELF3 IRAG1 MECP2 RAB34 RPL23 TJP2 VWA5A TXNDC12 LAP3 DUSP3 RNASE1 SNX1 PFDN2 MAP2 SGCE DLAT LGALS1 HSDL2 LXN EIF3I SUN2 LTBP3 BLMH ILF3 CTNNB1 CCN1 SOD3 PPP1R7 EFHD2 CDH2 ECT2L RDX EIF3G RANBP2 TAGLN2 PSMD7 PDP1 STIP1 SCRIB NDUFV2 PF4 ANO6 EZR ESYT2 DYNLL1 TWF1 MEGF6 TPD52L2 ENO2 RASA2 CAMSAP2 RBMX PDIA6 MPP7 PDCL3 SERPINF2 PPM1F ATP1B3 LRRFIP2 VPS45 SUCLG1 AK1 LSP1 INPP1 GDI1 FCGBP TK2 TCEA1 CTNND1 SPART PRTG DDOST MACF1 DPP3 MNDA CNDP2 XRCC6 C8B ACTR3 CBR1 TLN1 PSMB6 VPS25 SEC23A CORO1C COPS6 S100A10 HMGB1 PAPOLA PID1 COL3A1 ETFB LASP1 H1-0 PBXIP1 CYB5A THUMPD1 PRKCSH AZU1 RPL17 TFAM C1QBP DNAJB1 CCDC134 PLS3 CKB ABI1 BAG3 MFGE8 TF CFHR5 PDGFD NDUFV1 AHCYL1 HPX CCT6A PRKG1 RO60 APOOL PSMA5 CD14 HBB AGRN SSR4 PSMD3 VCL PCOLCE SH3GLB2 PPA1 SERPINB9 NDUFS1 CHMP1B ZGRF1 FSTL1 PRPS1 UQCRB FGB THBS4 GOT1 RXRB PPP1R21 U2AF2 CALR COL1A2 AKAP12 SSC5D TXLNA POGLUT1 BPNT1 CRISPLD1 DDX1 KLKB1 SERPINA7 SELENOP CD34 HSD17B10 SMOC1 NEXN RAB2A DDX3X IDH3B TMED4 CAVIN1 S100A11 SEPTIN10 COPB2 STUB1 PSME2 PRSS3 OTUD6B IMPDH2 RAB10 NUMB RIC8A ALYREF IGFBP2 HIBCH CCL14 HEXB CCT3 PDIA5 NTN1 L3HYPDH GIPC2 ANK1 PSME1 ATP6V1G1 RAB5A PREP C1orf198 GNB1 BDH2 PDIA3 AFM EIF4B ARHGAP10 CD163 HDGFL3 AIFM1 SERPIND1 NIPSNAP3A HNRNPF UFD1 ARPC1A FDPS SEPTIN7 SLC44A2 SCARB2 SEPTIN4 HARS1 PYGL PAFAH1B1 COG1 TOMM70 P3H4 NID2 PON2 PLEKHF2 PSMD13 SERPINA4 SYNPO2 GGH ADH5 DNMT1 DNAJA1 ILK PHPT1 GNAI2 F11 PHB2 ARF4 DEK NAXD EEF1A1 FBLN5 PSMD11 MAT2A PI16 BIN1 TNS1 ATL3 ANGPTL4 CEACAM18 ENPP1 PSMB7 NEDD8 TMOD1 ACP1 THBS3 CAP2 RPS3 STAB1 DCTN4 USP5 CAST GSTM2 YTHDF1 COL6A2 ITGA3 TFPI ARPC5L PAFAH1B2 NAP1L4 MDK CFP GOLGA3 RUVBL2 CRK EHD2 NPM1 GLOD4 NDRG1 SERPINA6 TPI1 ITGA7 SPATA7
